Gene lists read by software from the paper's tables and supplementary files (Rummagene). Names were converted to human gene symbols, whatever the organism studied; row order is not kept.

Genes (6): ADRA2A ADRB2 NR3C1 NR3C2 SLC6A4 TH
Column: pone.0126637.s004.docx-3-Unnamed_0
Caption: cycle averaged across the three days for each individual (Fig 1, Table A in **S1 Table**)  Supplementary Tables A—D.(DOCX)  Click here for additional data file

Paper: PMC4439141
